Paper: PMC8642673
Gene lists read by software from the paper's tables and supplementary files (Rummagene). Names were converted to human gene symbols, whatever the organism studied; row order is not kept.

Column: JCMM-25-10973-s002.xlsx-SuppTable1_GEP_Matrix-11_major_leukocyte_types
Caption: Briefly, it uses a gene expression signature of 547 marker genes called LM22 (Datasheet **S1**)  Datasheet S1  Click here for additional data file
Genes (519): CHST15, FOSB, ZNF165, PDCD1, PAX7, MAP9, ICA1, TNFRSF17, TXK, CCL4, CTLA4, ZFP36L2, CYP27B1, ADAMDEC1, ADGRG3, CD79B, CD86, BANK1, IL18R1, FZD3, EPB41, ZBTB10, CXCR1, CD1D, CCR10, CD79A, TCL1A, BCL2A1, FES, WNT7A, RPL10L, TGM5, CRYBB1, PIK3IP1, BHLHE41, TNFSF14, MAP3K13, CD38, FLT3LG, GNLY, ST8SIA1, IDO1, CD70, CXCR6, UGT2B17, ARHGAP22, ALOX5, HNMT, STXBP6, PBXIP1, BST1, ADRB2, LAMP3, ADAMTS3, SLC15A3, PPBP, CREB5, RUBCNL, SLC7A10, TPSAB1, GNG7, P2RX1, MMP12, KIRREL1, CD2, MARCO, FPR1, CEACAM3, EBI3, AIM2, MAP4K2, ST3GAL6, LHCGR, VNN1, CHST7, CD5, GSTT1, MAGEA11, CAMP, RASSF4, ADAM28, CXCL10, GAL3ST4, GPR18, EPHA1, MAK, SKA1, RGS1, CD1C, PADI4, IL7, LAT, FPR2, GASK1B, P2RX5, IRF8, KLRD1, SPOCK2, DSC1, NMBR, CTSW, COL8A2, PRF1, TNFRSF11A, AIF1, DGKA, CD1A, NKG7, APOBEC3A, LAG3, NIPSNAP3B, OSM, IL17A, ZNF286A, AMPD1, NME8, LILRA2, CD33, GALR1, BACH2, EGR2, TREM1, LCK, RRP12, ZBTB32, CCR3, TRPM6, PASK, ADGRE2, NTRK1, STEAP4, DUSP2, BFSP1, PTGIR, SPIB, ALOX15, ASGR1, CHI3L1, CD27, APOL6, PTPRG, SEPTIN8, AQP9, DEFA4, CD40LG, HAL, BRSK2, FRMD8, CCL1, ETV3, ABCB9, HHEX, NOX3, HLA-DOB, DPEP2, FCN1, CD7, ABCB4, CLC, MZB1, S1PR5, CLEC4A, CD8B, S100A12, UGT1A8, RSAD2, DPP4, PRR5L, SLC2A6, WNT5B, MEFV, IRAG2, CCL19, SIT1, NCR3, ATP8B4, ZNF324, LTB, REN, TCF7, TRPM4, SSX1, IL2RB, CD72, RRP9, CEACAM8, CST7, UPK3A, FRK, CLEC7A, PPFIBP1, MEP1A, SP140, TLR8, GZMK, GPR19, IL7R, UBASH3A, LAIR2, GZMA, SIK1, CRTAM, BARX2, KLRK1, ETS1, CXCL3, ZAP70, CCL18, ELANE, DENND5B, TREML2, SLAMF8, IL1A, NPL, RAB27B, CCL5, C3AR1, DEPDC5, IL1B, PLCH2, SLC12A1, GPR25, FCGR3B, CD37, CXCL13, HPSE, BCL7A, CCL14, PTGER2, CD3D, PNOC, GFI1, IL21, PLA2G7, H2AC8, NPAS1, CDC25A, MS4A3, HRH1, NCF2, ADGRE1, CCL7, TRIB2, ICOS, TRAT1, CD1E, CD209, GZMB, GYPE, CD8A, TTC38, SLAMF1, VILL, NLRP3, CRISP3, DHX58, CPA3, BMP2K, MSC, SIGLEC1, MACF1, C1orf54, HLA-DQA1, SELL, PSG2, ZBP1, TLR7, KLRB1, CD160, FCGR2B, BLK, C5AR1, KIR2DS4, RASGRP3, FOXP3, TYR, IL2RA, MS4A2, NR4A3, ACHE, ITK, MAST1, CD1B, RASA3, FAM124B, DHRS11, NFE2, PAQR5, PRG2, CCL8, COLQ, TREM2, TMEM156, CD300A, PDE6C, CMKLR2, EAF2, MANEA, ORC1, FPR3, TNFRSF4, KLRC3, KIR2DL4, NPIPB15, ZNF442, CCDC102B, CD3G, IL4, ST6GALNAC4, MMP25, KIR3DL2, NCOR2, CLEC2D, CD6, RIPOR2, TEC, GRAP2, CCL17, PMCH, CFP, MARCHF3, CCL22, CCL13, APOL3, CD40, AZU1, DCSTAMP, FCER2, CD244, RYR1, TMEM255A, CLEC10A, CCR7, FCMR, PLA1A, BRAF, P2RY10, KLRG1, MICAL3, PGGHG, NOD2, GPR171, SIRPG, CCL23, TBX21, CASP5, RENBP, FRMD4A, P2RY13, P2RY14, CCL20, IL26, TRAF4, ADGRE3, PTPRCAP, CMA1, PTGDR, SMPDL3B, FCRL2, REPS2, FBXL8, CXCR2, SCN9A, CD28, CXCL11, CD96, IFNA10, LILRB2, RGS13, KLRF1, LEF1, HESX1, ZNF135, STAP1, SAMSN1, IL33R, FZD2, CXCR5, HTR2B, CDK6, IL18RAP, SPAG4, BPI, VNN2, CSF3R, CEMP1, MMP9, ARRB1, CSF2, BIRC3, TNFRSF10C, SEC31B, HK3, CCR2, CD80, PLEKHF1, FASLG, CDH12, CXCL9, GPC4, CR2, FLVCR2, CD22, CYP27A1, NTN3, HIC1, IL12B, GIPR, LTA, PVRIG, CCR5, SLC12A8, TNIP3, INKA2, NAALADL1, CD4, ANGPT4, CLIC2, TNFRSF13B, P2RY2, SOCS1, KLRC4, DAPK2, HSPA6, C5AR2, CD68, PGLYRP1, SKAP1, ACP5, TNFAIP6, TOP6BL, GPR183, GGT5, EPN2, CD247, MS4A1, IL9, GZMM, PLEKHG3, CSF1, RCAN3, LILRA3, RADX, IL12RB2, IL5, PDCD1LG2, LTC4S, IL5RA, MROH7, RNASE2, LST1, SLCO5A1, TLR2, PKD2L2, TSHR, RALGPS2, MNDA, ZNF222, KYNU, FAM174B, LY9, IFNG, PCDHA5, CCR6, LILRA4, SERGEF, IL3, SEPTIN5, BTNL8, KCNG2, MBL2, BEND5, MXD1, ACAP1, CCND2, MYB, MGAM, HOXA1, MAP4K1, HCK, CTSG, APOBEC3G, PDK1, KCNA3, DACH1, CD69, BCL11B, CD19, CDHR1, KIR2DL1, GPR65, CDA, LY86, CHI3L2, CA8, GZMH, CD180, RASGRP2, RNASE6, FCER1A, IFI44L, FFAR2, HDC, VPREB3, LIME1, SH2D1A, MS4A6A, HPGDS, SMPD3, CD3E, IL4R, CXCL5, ASGR2, MAN1A1, ANKRD55, EFNA5, QPCT, TEP1, IGSF6
